Gene lists read by software from the paper's tables and supplementary files (Rummagene). Names were converted to human gene symbols, whatever the organism studied; row order is not kept.

Genes (639): GSS, NPAS2, E2F5, NDUFS2, PIGL, MTHFD2L, CTSC, PGLS, ABLIM2, REV3L, SRSF7, PARS2, KHK, MRPL10, NOB1, ENTPD1, SAT2, RPA1, ARRB2, MRPL14, MPV17L2, WDR3, EIF3G, INSR, PLK1, FARSA, NOTCH1, CSK, SPRY2, POLR3G, PDSS1, UQCRH, CHEK2, SPRY1, SLC5A6, CYP39A1, MTHFD1L, ESR1, MRPS18B, UBXN6, THOC6, MRPL4, VARS2, SPP1, EIF3H, SLC27A5, DPM2, RXRB, MRPS15, TUBB, RPL15, GOT2, EPRS1, RPLP0, SHMT1, MRPL22, HAGHL, NDUFB9, KLHL13, CDC20, NDUFA11, ADH5, NT5C, AOC2, LYPLA1, SEC24B, MRPL12, CDK5R1, IMP4, ATRIP, APRT, RPS2, MCCC2, MAPK10, HSPA9, PRKAR1B, PDHA1, DMBT1, PNPO, MEIS1, APC2, GEMIN5, CKMT1A, PIGV, AP1S3, MED16, TECR, RANBP3, ST3GAL3, NNMT, TCF3, KYAT1, NUP160, GTF2H4, ODC1, PNPLA6, IMP3, RPP21, NLN, TERT, POLR2E, CPLX1, TYK2, ASPSCR1, BNIP1, WARS2, JUP, RPS8, NDUFV3, STK3, GPD1L, UGT1A6, YARS1, EIF4EBP1, TXNRD3, IL12RB2, MRPL34, HMOX2, TOB1, UPP1, PNLIPRP3, PITX2, RNF5, SLC4A5, HSPA4, LPAR2, CAMK2D, GLI1, MICA, AKR1A1, SMPD2, MRPL11, KARS1, MRPS10, ALDH7A1, IL18, NTHL1, UCK2, GEMIN4, MVK, KPNA2, COASY, DPM3, IL20RA, BUB1B, UBE2G2, CLTB, DPYS, HMMR, LIMK2, ZCCHC7, NKD1, ECSIT, PNPLA4, COL12A1, CRYL1, SLC3A2, ATF3, RUVBL1, PDCD4, NAPRT, CERS4, MACROH2A1, NARS2, SOX2, NDUFV2, GALNT5, UGT1A1, NEIL2, INHBE, PLXNB1, CUL7, EIF4E, F12, TNFRSF21, TNFRSF10A, ASAP3, POLH, PRPS2, SLIT2, RFC4, RNF125, PMS2, RPL35, RAET1G, TAS2R5, POLR1C, FARS2, CDC34, MRPS21, RAC3, PKP2, UQCR11, EXOSC9, LIPT1, GHR, PPIL1, SLC2A4, ETF1, RPS6KB2, NR3C2, MYC, AMD1, PRPF4, LARS1, CYC1, PERP, CNOT6L, MRPL16, GFUS, ME2, NUP43, AQP1, UBE2G1, NDUFA7, EDN1, CAD, GTF2H2C, CDK7, PPOX, PSAT1, UPF1, LDHB, RPL14, KYAT3, NME2, DCPS, LSM7, ATP5MC3, ATP5PB, PTTG1, MRPL18, MAD2L1, RAD23A, EIF3E, TAF11, GCDH, CHMP7, POLR1B, SNRPE, ECI2, RAE1, NDUFB7, IL6R, GCAT, GOT1, RPL6, KEAP1, MRPL32, POP1, POP7, NTN1, IARS1, FANCE, UTP15, NDUFB10, GNA15, ATP5ME, GUCY1A1, MID1, RPL36, COL2A1, CTNNBIP1, HTRA2, SNRPD1, CAMKK1, ATG4C, ENDOG, SFRP1, NDUFS6, VDAC3, HAP1, COX4I1, TBP, ZMAT3, STEAP1, SHMT2, PGAP1, YARS2, HDAC3, POLR1H, IMPDH2, PARVB, EXOSC4, RPL18A, SESN1, UQCRQ, EPN3, SERPINB5, H2AZ1, MCOLN1, SNU13, DCTPP1, XBP1, MRPL35, PGAM5, RPL3, GRIN3A, MECR, RPL8, TREM2, PIK3CB, KCNB1, EEF2, PIAS4, HMBS, ACSS3, CASP6, GATB, NAA38, CERS6, KCNE2, PDSS2, BDH2, ATP6V0B, HNRNPA3, MARS2, BDH1, TICAM1, RIOK1, NDUFA2, FKBP5, IMPDH1, NT5C3B, NDUFV1, CYP27B1, CTNS, RACK1, LPAR6, RPSA2, ARHGEF4, MOCS2, TCOF1, SRGAP3, RPL13, SUPT3H, METTL2B, FH, DHODH, RAPGEF6, RPL27, FIP1L1, FZD6, RAB3A, HSPA4L, PAPSS1, SLC19A1, UQCRC1, WNT10B, RPL34, DYNC2H1, NDUFS7, YWHAE, MRPS18C, THOC5, ECHDC1, MRPL3, POLR2D, SLC38A1, SRM, MPV17, ABCA12, TAF7, RPS14, GALNT13, HSD17B1, PELO, NEU3, RAET1E, VPS25, GEMIN6, ZBTB16, RPS6KA1, SFN, CFTR, MCL1, DDIT4, PRKX, MRPL13, RPS27A, ATP6V1E2, TFAP4, RGS2, NUCLEOLIN, ATP5F1B, TEAD4, FGFR3, ATP5PO, MIF, ACAT1, UST, EIF3C, MLLT1, GART, ELAC2, ACOT7, HSD11B2, ITGA10, NTPCR, MRPS6, CNTN1, AKR1D1, GADD45B, HARS1, ALDH1A1, HMGCR, GRK6, GJA1, NUP88, PLA2G4E, RPL23, F2R, NF2, THOP1, RAPGEF5, EEF1A1, DNAJB1, ITGAE, HSD17B8, EIF1AX, DCXR, ATOX1, MAPKAPK3, GAB2, AP3S2, WASF1, PTMA, PCCB, CEBPA, HADH, ASNS, MRPS2, CYP2U1, PDE5A, LPAR3, GLUD2, UBA52, GSTP1, CDC37, TBPL1, QRSL1, UQCRB, NDUFS5, FAAP100, RNASEH2A, S1PR5, CAB39L, ATP5F1C, ATG4D, SESN2, CDS1, PSAPL1, EIF4B, FKBP4, CCND2, CDC25C, NUDT16, AP1B1, RHOD, COX8A, NDUFS3, GCLC, MCAT, REXO1, MLLT3, GAR1, EXOSC8, C1QBP, PYM1, RPL29, NUDT12, LSM2, WDR36, MRPS9, GEMIN8, BAIAP2, RPS10, RPL17, PPA2, SLC27A6, SLC12A7, RPL13A, CNTF, RPP40, TOP3A, CYP1A1, PYCR1, MRPL2, SKP2, GABRG2, NDUFS4, SOCS7, OCLN, MAN2A1, CHSY3, XPO5, SKP1, PARD6A, ADSL, KCNQ5, GLUL, ABCG1, GLUD1, GGCT, ATP5MC1, NT5M, PABPC3, SF3B5, CCNB1, STRAP, FLAD1, PSMB1, RPS24, THOC3, THEM4, SCD5, NUDT2, CA12, MRPL24, BCAT2, BUD31, RPS18, RPS6, LSM4, HYAL2, ELOVL6, UQCR10, COQ3, HSPD1, COX7C, CYB5R1, STEAP3, ABLIM1, CAMK2B, SELENOI, DOT1L, NDUFS8, DSP, GALNT18, F2RL1, LDB1, SGMS2, CISH, TAF5, AHCY, TXNDC5, NUPR1, HOGA1, EIF2S2, ATP5MF, NME1, PSPH, SEMA3F, UBQLN4, CTU2, PANK3, E2F2, RPL19, PTGS1, RPL9, PPP2R5D, NUP210L, ADCY9, OXCT1, SH3GL1, SDR16C5, LTA4H, COL4A1, NDUFA13, RPL35A, ARFGAP2, SLC29A1, RPS15, SCLY, CHERP, RPL10A, PEMT, NDUFAB1, RPL30, STX10, CA5B, FZR1, RPS4Y1, PLA2G12A, SPRY4, MLST8, PRPF8, DSG1, TXNL4A, MRPS18A, SUMF1, MRPL36, RPE65, AASS, ICAM3, CCNA2, ORC2, HARS2, GPT2, RAN, POLR1E, TP73, NCAM2, TAF9, LIAS, EME1, PIN1, MRPS7, POLR2H, FGFR4, PEX5, ATP5F1D, PEX16, MVB12A, MPST, PDXP, SLC19A2, ACSBG2, NAGS, FARSB, PFKM, POP5, PER1, FOXO3, LAPTM4B, CDC26, DBF4, PSMB6, RPL31, EIF2B3, RABEP1, RBM8A, BCAT1, NR1D1, COX10, STK11, NIT2, MCEE, PEX7
Column: 41598_2017_19010_MOESM10_ESM.xlsx-ZsG_x_LN1-Unnamed_21
Caption: assigning the molecular or biochemical pathways related to them (Table 1 and Supplementary Table **6**)  Supplementary table 6A

Genes (7): ICOSLG, SCNN1G, HTR1B, COMP, B3GALT1, CYP2F1, ACSM5
Column: 41598_2017_19010_MOESM10_ESM.xlsx-LN1_x_LN2-Unnamed_3
Caption: assigning the molecular or biochemical pathways related to them (Table 1 and Supplementary Table **6**)  Supplementary table 6A

Genes (398): NSD3, PMM2, DGKD, CTPS1, EXTL3, PGM2, FURIN, PLCB3, AP2B1, LATS2, STAT5A, TFE3, XPO5, MCAT, GNA12, HAT1, LPCAT4, AAAS, TNFRSF21, CHUK, UNC13B, IRS1, PDHB, COL6A2, WDR82, PRKD2, PPARD, TUBB4B, ZBTB17, ACOX3, PSMA4, SCP2, CPSF1, EXOC7, WFS1, ZMAT2, WWTR1, ADIPOR2, UBE2N, FLI1, IARS2, MCRS1, WTIP, RPP38, SKIC8, GIT2, PFKP, STX6, PLA2G15, STAT6, CTSL, WASF1, TACC3, SUMO3, TOP3A, ACAA1, SREBF1, AKT2, DNAJC5, SNRPB, NUDT5, CAPN2, MLLT1, NAPA, NARS1, UBE2K, AIFM1, PIGG, ALG2, COQ7, RALBP1, CES2, VAPA, HDAC2, CERS2, PAFAH1B1, RXRA, MEF2D, RHOA, MMAB, OTUD5, ARNT, UBE2Q1, DCTN6, ALG9, EI24, SMAD2, U2SURP, XBP1, ALAS1, ECHS1, HERPUD1, XRCC6, PABPC1, AMFR, AMPD2, AKT1S1, SMOX, CASP3, TJAP1, DOLK, DAZAP1, PSMD14, KDSR, PSMC3, VAV2, SLC38A5, SUGT1, DCTN5, AHCYL1, PDE8A, VARS2, HSF1, FARSA, PDE5A, CANX, MVD, MED12, ARHGEF1, TRIM32, PANK3, VCL, CNOT10, PCYT1A, GNA11, MAP2K2, CNOT3, AARS2, SH3GL1, MYD88, B3GALT6, PXN, GOT2, SLC7A1, FH, LIMK1, CRTC3, ARAF, FADS1, PRKCD, ITPR3, BCL2L1, PHKG2, NHLRC1, WNT7B, DAPK3, YWHAH, NFYC, WNT7A, MED16, UBQLN1, PEX26, GLA, PIP5K1C, SRF, RRAS, ITGA5, CHMP4B, MED4, PRKCSH, SLC46A1, ADORA2B, UQCRB, IDH3A, STEAP3, MRPL27, GTF2H1, EPN1, RYR1, GSTO2, NDST1, MGAT5B, ANAPC5, POLA2, CEBPB, MGLL, HDAC1, PLXNA1, PSMD3, PPP2CB, ABCC1, EIF2AK3, NLN, NXT1, SMURF1, TARS3, PPP2CA, MAT2B, NUP43, PSMB10, ZNF274, IARS1, RBSN, CRTC2, ERCC3, COL5A1, FZR1, PNPLA6, RAE1, RAF1, ABCB8, ARFGAP1, ABL1, EPHB4, RCL1, U2AF2, RPS6KA1, BAG2, HGS, PIAS1, RAB11FIP5, UBE2D3, SLC27A4, PSEN2, S1PR3, FAAP100, PSMB6, VPS37C, KAT5, PTDSS2, PGP, ZFYVE9, UPF1, CYP27B1, MGRN1, RARS2, ALDH18A1, PDXK, SMG5, DPAGT1, COQ3, MAP2K7, EIF2AK1, FANCC, ADO, ATP1A1, SYVN1, AHCYL2, DERL1, ITCH, FANCI, DAXX, PPP1R15A, PC, UAP1, CSK, RFK, ARHGEF7, UBA1, MAP3K6, CTBP1, IDH3B, YAP1, CAPN1, GRIN2D, CNDP2, ASAP2, HBS1L, TBL3, PRKAB1, GMPPA, SNF8, EXOSC10, POMP, VPS4B, ALS2, RNASEH2C, PTK2B, MRC2, B3GNT3, DNAJC6, GRB2, E2F1, NSFL1C, GGCT, GPD1L, EEF2, GOSR1, SGSH, MOB1A, EXT1, RAD21, CUL1, RAC1, CLCF1, CTNNBL1, NFE2L2, VAMP3, CYLD, CCND3, HS3ST3B1, RAB1B, EHMT1, ALDH9A1, CTNNA1, POLR2L, CDC42, SMAP1, MLH1, RPL15, MAML1, SF3A2, PRKCE, SRP68, ELK1, LDLRAP1, SEC13, SCRIB, EDC4, RBM22, BET1L, HDAC4, ARAP1, RANBP3, MBOAT7, LPAR2, NUP88, ATP6V1C1, HACD2, PUF60, CRK, EHMT2, NOTCH1, PTGES, PATL1, MAP2K1, MRPS9, ISYNA1, EIF2AK4, MAPKAPK2, ATG3, TFG, TFDP1, SNRPD1, PTAFR, DHX16, CFL1, KRT10, EIF1, ACER3, CRKL, FUT4, ARHGAP10, NUP58, CDK9, RAD23B, MAP3K11, CD63, GTPBP4, NFKBIB, EIF4E2, PSMD4, ATP5F1A, ICMT, TAF6, UBE2L3, F12, ERBB2, KCNN4, GPAT4, NRF1, TEAD3, DGAT1, PLEKHM2, PIP4K2C, PIGO, NUP62, CSNK2A2, NANS, STX18, FSCN1, SRPRB, SLC25A5, SENP2, MMUT, PRKACA, ATG13, SRSF9, IMPDH1, MAP2K3, PPIL2, EIF4A3, SEC24B, AP2A1, SMPD2, ALDH3A1, CDKN2C, GALNT14, GGA3, TAOK3, TREX1, STIM1, ABCC10, CHMP6, FADD, LMNA, PRDX1, IDH3G
Column: 41598_2017_19010_MOESM10_ESM.xlsx-LN1_x_LN2-Unnamed_5
Caption: assigning the molecular or biochemical pathways related to them (Table 1 and Supplementary Table **6**)  Supplementary table 6A

Genes (990): GLUD1, MICB, MT2A, PSMB6, POLR3D, CKMT1A, ALAS1, UPP1, BUD31, TAF5, SRP19, COX5B, SRP68, ARRB2, MDN1, MYC, ITGAE, H2BC5, GMPR, PLPP2, TRIP10, CDC20, NDUFC1, IFNE, HDAC3, NDUFS4, ATP5MC3, COL4A4, MOCS1, PHOSPHO2, SLC19A2, POLR2D, RPL14, RPL24, RAE1, RABEP1, ATP6V1E2, SLC1A5, DPM3, NDUFV1, HADH, SLC5A6, ADSL, DPM2, PNLIPRP3, PLA2G4E, SLC27A6, PYM1, LTA4H, RPL18A, VPS25, PDHA1, IMPDH1, MRPL2, PELO, VTCN1, DKK1, CDKN1B, FZR1, AKAP8L, INSR, ARPC1A, NT5C3B, ARHGEF6, NAGPA, EPHB3, PDE5A, NAE1, CDKN1C, ABLIM3, B4GALT4, PIN1, TMPRSS4, EXOSC1, HSPD1, EXOSC7, GTF2H2, NTPCR, EPRS1, ATG4D, ME2, CTPS2, PRPF38A, ECSIT, PERP, B4GALT2, CDC23, NDUFA8, SNRPD3, CTSC, SEPSECS, PDCD4, SEC11C, MRPS5, POLR2G, MT1F, EIF4A2, PREB, NOTCH3, QRSL1, PCCA, GRK7, MCCC1, AQP1, THOC6, GEMIN6, GPLD1, SERPINB10, SLC2A4, CST3, HSD3B7, CXCR1, NUDT5, NDUFS7, PCCB, CERS4, CCNB1, HMMR, IMP4, YARS2, SPIRE1, SOX4, FDPS, ACAT1, MMAB, CLDN15, H2AZ1, NOP10, GPT2, APC2, NAPRT, BNIP1, MKNK2, TLR2, COQ5, STK3, RBM22, RPL29, PDSS2, ATP5MC1, RPL7, RPL38, DCXR, HSPA4L, HSD17B6, AARS1, CISH, PIGV, ITGA2, SCNN1G, C2orf15, NAGS, CASP6, JUNB, UGT1A6, BCL6, ANAPC11, OXSM, CD86, LARS1, GNPDA1, MECR, HYAL2, PIGF, UQCR10, ALDH1L2, DBI, CDK7, PPT2, CLCA2, TXNRD3, FUT3, MRPL13, DNAJB1, ST14, NTHL1, FGFR3, CNOT6L, MRPL32, SH3GL1, ARHGEF4, MRPL22, MMACHC, GCDH, PEX11B, CYP39A1, GGT6, ELOVL6, RPL7A, RPL35A, S1PR5, FH, UBQLN4, ATP5F1C, CPSF4, AMACR, HTRA2, ATP6V1B1, PGLS, RPL13, WASF1, SLC25A17, GNA15, XAB2, FOXO1, MOGS, NME1-NME2, STX8, RPP40, POP7, SEMA3E, EEF1A1, HLA-DPA1, EEF2, POLH, TOB1, FARSA, RAB27B, RPS21, EIF2B3, POGLUT1, NDUFA13, ACSBG2, PFAS, POLL, PEX12, PTMA, PMS2, COL4A1, PEX16, THRA, MRPS18B, NFS1, FANCE, NIT2, MRPS6, GALNT18, FZD5, PTPRN2, NDUFA7, LYPLA2, LPAR6, TREM2, MRPL3, BCAT2, SULT2B1, BEST2, COX6C, THEM4, RPL19, CCNA1, EPHA6, FZD10, GGA3, PIK3C2G, COL2A1, MRPL14, RPS8, TNNT2, RFXANK, SCLY, CD99, HDDC3, KARS1, ADRA1A, ANAPC10, PRKX, UQCR11, ATF4, SF3B5, SUPT3H, STAT5B, ALDH3B2, SLC12A7, BDH1, UQCRQ, CCNA2, PSAT1, DPYS, STX10, FARSB, TCF3, VDAC1, FAAP100, ENTPD1, RANBP3, DDIT4, SCD, NNMT, MAP2K7, NDUFA11, ECI1, MVB12A, RPL9, B3GNT4, TOP3A, THBD, ADPRM, NDUFS3, CKS2, PNPO, SELENOI, ASAP3, BPGM, POLR2H, AGPAT3, ETV4, PPCDC, ANPEP, EIF1AX, NDUFB7, LAMTOR3, SORD, CTU2, NFYB, COX8A, SAT2, UBE2G2, FCSK, RPSA2, RPS6KB2, RPS6KA1, MRI1, SUMF1, METTL2B, MLLT1, THOC5, DUSP1, RPL32, LSM4, GSS, RAPGEF5, COX4I1, RPS20, PLA2G4B, ITGB4, MRPL16, GAPDHS, CRB3, SKIC3, B3GAT3, NUDT2, ULK3, ATP5F1D, AK2, PSAPL1, EXOSC2, CCND3, PRUNE1, KLHL13, MPG, CSF1R, ATP5F1E, PAPSS1, LIMK2, ESD, MYH3, RPL31, ATP5F1A, NEIL2, NKD1, RNF125, TBPL1, LPCAT4, CCL27, GOT1, EIF3E, LSM7, TECR, NDUFV3, HDAC5, MED24, ELOB, MRPS9, UQCRB, NARS1, RPLP0, F12, DNAJA3, NUDT16, ALDH1B1, GADD45B, STK11, NARS2, EPX, HMOX2, PPP2CA, POLI, RPL17, PAN2, LPAR2, IRF7, SNU13, MACROH2A1, GCLC, GTF2IRD1, IMMP2L, RPL27, ERCC5, ACP3, NUP210L, RPS23, CSNK1A1, MRPL11, NDUFS6, EXOSC5, NLRX1, PNPLA4, ZCCHC7, GART, NR3C2, DHODH, SEMA6B, ACOX2, TEAD4, RHOD, STEAP3, PRKAR1B, HARS2, ZMAT2, DECR2, F2R, CTNS, SMAD5, ERCC8, LIPG, GSTA4, MIF, UQCRH, ESR1, CDC34, ACOT7, ARFGAP2, UGT1A1, USE1, PLXNB1, COL21A1, DHRS9, TAF4B, HSD17B4, DPAGT1, PRKAG1, CCNB2, MRPS15, IARS1, FABP5, ADH5, EIF3H, SLC4A5, RPS15, SKP2, RASAL1, TNXB, MTFMT, DBT, SFN, EDN1, AKR1A1, SUCLG1, PANK3, PPA2, ITGA10, PNPLA6, HSD11B2, UPF1, MYB, ETV1, RPL13A, TOP3B, CAMKK1, RXRB, SNRPE, COX5A, SETDB2, ATG4C, CD82, TNFRSF21, TMPRSS13, VARS2, ABLIM2, MAN2A1, MTHFD2L, MRPS10, PRPS2, RPL22, KCNQ5, CFTR, SIL1, F2RL1, ITPA, NUPR1, GRIA1, ORC2, COX10, KCNB1, SESN2, TRIT1, COASY, FAN1, RPS15A, ATP5MF, HLA-DPB1, GALNT5, TJP3, MLST8, MTHFD1L, CYP4X1, LAPTM4B, SRGAP3, SMPD2, RAET1E, MAP4K1, AP3S2, GHR, MDH2, TAF9, SLC27A4, CLNS1A, GGCT, ACSM3, CA5B, IMPDH2, HLA-DOB, CPLX1, NLGN4Y, PRPH, CAMK2B, MEIS1, TCOF1, MRPS18A, MRPL12, POLR2F, RPL5, MAPKAPK3, AKR1C1, GOT2, IL6R, GALNT13, LDB1, MID1, PPM1D, MAP2K6, GPD1L, EIF2B5, MRPL24, PTTG1, CHEK2, RPL37A, ULK2, GPC4, POLR1E, RPL8, HNRNPA3, GRIN3A, ETS2, CSNK1G2, POLG2, GLUD2, ACSS2, RPS6KB1, CDK5R1, CCND2, AOC2, MCAT, PDSS1, ALG3, BIVM, EIF3G, AKR1D1, COL12A1, EIF3C, TAS2R5, NDUFV2, PEX5, PITX2, TFDP2, TUBB, PIAS4, DFFB, AKR1C3, GEMIN8, AXIN2, GNL3, RPL10A, SLC3A2, E2F5, POLR2E, MAP2K5, AHCY, GM2A, RIOK2, UCK2, TFAP4, ATP5PO, NOTCH1, PLD2, HSD17B1, GCNT3, CD9, POLR1H, TICAM1, HOGA1, UQCRC1, GMDS, MCL1, MRPS11, ISYNA1, POLR1C, RPS12, PEMT, EPB41, AP1S1, LPAR3, ALOX15B, RNF5, CDC26, GUCY1A1, PYCR1, ATP1B3, NME2, MRPL28, DCTPP1, PSMB1, ADORA2B, CHMP7, GRK6, RUVBL1, SF3A2, COQ3, RPS13, XPOT, MAML3, THOP1, TUBAL3, NDUFB4, FZD6, RPL36, SPRY1, PLA2G12A, RPL23, CDC25C, TRAF4, GAB2, NUP160, ENTPD2, ALDH1A1, PAFAH1B1, RPE65, PLA2G4A, KHK, CRTC1, SLC36A1, ST6GALNAC1, SEC24B, UQCRC2, MRPL35, RPL12, ATP5ME, RPS14, RAD23A, CBLC, GRHPR, RPS6, RPS25, HBA1, PLK1, UBXN6, FKBP4, CNTN1, SRM, ENDOG, NHP2, SLC29A1, NDUFB5, NUP43, MRPL34, PLA2G6, PLA2G2A, CCL2, GUCY2D, PPT1, RAB3D, TAT, FIP1L1, RPL37, AASDHPPT, CSK, TXNDC5, DSG1, HMBS, YARS1, CALML5, GALK1, NCAM2, CUL7, UTP6, XPO5, CAMKK2, WDR3, ID4, LYPLA1, NT5M, GSTO2, MCCC2, ZBTB16, RAET1G, EPHA1, ALDH7A1, SHMT2, EPHX2, GFUS, RACK1, VPS37D, ALDH3A2, MTHFD2, GDF9, LAMA2, PPIL1, TRMU, TBL3, RGL2, CCL22, DNASE2, RPS24, DBF4, CERS6, JUP, F11R, B4GALT5, RPS10, SLC11A1, IL18, RPL34, KYAT3, MLLT3, RPS9, NLN, LPCAT1, PEX7, RPP25L, BHLHA15, NECTIN1, COX7C, RPA1, PRDX6, ST3GAL4, SEMA3G, MVD, IFNL1, MRPL19, GP1BA, ADRB2, PPA1, RPL30, MRPS7, FGFR4, EME1, SYNGAP1, PIGL, SEMA5B, RFC4, XRCC4, IDH3B, RPL26L1, ODC1, NDUFS5, EIF4A3, PRPF4, STEAP1, PSPH, TYK2, BUB1B, RPS3, ID2, KCNJ2, DDB2, KCNJ11, VDAC3, RPS2, ULBP1, TXNDC12, RFNG, POLR3E, GCAT, ATP1A1, TKT, UBE2D2, CYC1, MPST, RORC, DAPK2, DERA, TAF11, IL20RB, TBP, MRPS21, ALOX12, SERPINB13, CHMP4C, TP73, PNPLA3, RPS4Y1, BDH2, RPL4, ST3GAL3, KCNK5, RPL35, HYAL1, SEMA3F, GATB, DRD2, POP5, NDUFA2, EXOSC9, NDUFA6, POC1B-GALNT4, CSAD, MRPL10, RPL22L1, GJA1, PGAP1, PTPRZ1, RPL3, PPOX, CASP1, MPV17L2, PTGS1, YWHAE, SNRPD1, PTGES2, HEXB, NDUFS2, RNASEH2A, RPP21, DYNC2H1, MAP2K2, PRKAB2, CYP1A1, NDUFB10, SKP1, GALNT14, HYAL3, POLR3G, TP53, XBP1, NUP88, NDUFA10, HTR3A, RASSF5, SMAD1, RAD50, GPR37, PIK3CB, ECI2, NKD2, SDHB, SOD1, AFMID, SLC26A6, ELOVL7, CA12, SRD5A3, DAPP1, SPRY2, MAPT, ACACA, GSTP1, GABRP, CHSY3, MRPL36, LIPT1, TAF7, CAMK2D, CTNNBIP1, GTF2H4, MOCS2, PGS1, IL15RA, ATP5PD, ICAM3, HSPB1, NECTIN4, EIF2S2, FAU, EIF4EBP1, KLC4, ATRIP, GABRG2, RPL11, MRPL21, PEX11G, NTN1, RPS18, AASS, PPIE, GTF2H2C, POLR1B, NDUFS8, RETSAT, MED16, CNOT8, SLC5A1, ATOX1, DIS3L, UBA52, AP1M2, SMPD3, ADH6, ACADSB, INHBE, RPL15, YBX3, MEF2B, LDLRAP1, EIF4E, AK3, TLR1, NEU3, SPINT1, LSM2, SLC6A11, ATG4B, C1QBP, FBXW11, CYB5R1, LIAS, NUDT12, MRPL4, GLI1, MAPK10, ABCA4, NME3, SREBF1, NT5C, IFNB1, CYP2U1, MCEE, RSL24D1, PARD6A, RASSF6, NAA38, PEX6, RAC3, PFKM, PDXP, RNMT, RDH16, NDUFAB1, ATF3, MICA, ABCA5, MAD2L1, CYP27B1, DCPS, HAP1, ATP6V0B, KCNE2, EXOSC8, DVL2, PARS2, PPP2R5D, RBM8A, NDUFB9, IL20RA, TNFSF11, MRPL18, TXNL4A, MT1X, FKBP5, STAT4, GLUL, NME1, FLAD1, ATP5F1B, LDHB, CDC37, CLEC7A, EXOSC4, SOCS7, OXCT1, CPT2, ATP5PB, BIRC3, CCNH, RAP1GAP, MRPL15, MPV17, AKR7A2, APRT, MAT2B
Column: 41598_2017_19010_MOESM10_ESM.xlsx-LN1_x_LN2-Unnamed_7
Caption: assigning the molecular or biochemical pathways related to them (Table 1 and Supplementary Table **6**)  Supplementary table 6A

Genes (1026): INHBA, WNT3, TREX1, LRP1, EGLN2, UBQLNL, TTN, PIK3CD, SDSL, GXYLT1, B2M, P2RY6, LAMC1, POLD4, ACAP3, TRIM21, LYL1, SMC1B, PRKCA, RAP1B, TGFB2, CPEB1, AOX1, SLX4, SYMPK, UPF3B, GGT1, AAAS, ABI2, MBOAT7, UBE2A, STAT5A, UBE2W, PAOX, CYP2J2, FMO4, PLAT, LMO2, CNOT3, SEC62, LCK, NCKAP1, IL13RA1, EHHADH, RIMKLA, ABCD1, CALR, APAF1, CXCL1, ICAM1, ST6GALNAC6, DNMT3A, HAAO, RICTOR, PABPC5, H2AZ2, WNT7B, GNG10, NGEF, RPN1, SHANK3, MPZ, RAB31, SEMA3A, RAB23, KLHL9, PLD3, DGKI, IL1RAP, ENTPD4, MYL9, ADCYAP1R1, RHOQ, AKT3, SLC27A2, GNB4, VPS36, RASA2, SELENOS, TNFRSF11A, TPP1, GNA12, PPP1R3C, DNAH1, CD81, REST, PLCE1, PLCD1, MASP1, IQSEC1, WNT5A, INPPL1, PRKAA2, TNFRSF1A, ARHGEF26, DYNC1I1, PSMD13, GSTM4, BAIAP3, GRPR, NPL, FMO3, GALNT12, PIM2, MT1M, SLC8A1, PLOD3, SLC40A1, ACO1, DTX3, PLCG1, STX3, PRKCQ, GATM, PML, BRCA2, ITGA1, PPP2R5B, PFN4, HYAL4, ARSA, RAC2, CPE, ERG, SLC16A10, MAP2K1, ARAF, TIMP1, GALNT2, TANK, PDE3B, UNC5D, NEIL1, CDS2, CH25H, LPIN3, SEMA7A, UGGT2, CFLAR, OCRL, UPRT, PSAP, MAP3K11, PHYH, UBE2D4, ARPC3, GTSE1, PLA2R1, GYS2, DNAJC1, YWHAH, PXN, ASS1, ASAP2, EFNB1, CYP7B1, LY96, FLI1, ILK, FZD4, CMPK1, POLM, SERPINB2, SAE1, CA8, COL6A2, H2BC21, LAMC2, RAB5B, CKM, SERPINB6, CDH15, GRIN2A, EHD3, SRSF9, MAN2B2, MYBL1, COX7B2, CCR10, ROBO3, TBKBP1, PEX26, VANGL2, AVPR2, TCIRG1, GPC1, PDCD6IP, NECTIN2, MYH11, HACD1, PNPLA2, BET1L, TFE3, WNT16, E2F1, MAPKAPK2, OSMR, CACNB4, MX1, WTIP, PPP1R3F, PRKCD, TRPV4, SERPINB1, ENTPD8, CHRM3, ADCY7, NOD2, DET1, TWIST1, PLCB3, BTG3, FOXO4, BID, CPA3, DHRS3, RRAGC, IFNGR2, GAS1, DNAJC6, HLA-C, RET, GNMT, HDAC6, GK, NTNG2, HHEX, IQSEC2, UAP1, RPS27L, CHMP3, ACHE, UBA1, ACADS, PLXNA3, CXCL2, GEMIN7, MYL6, ARSG, TYMS, CETN2, EIF2AK2, HOXD10, DLG1, SDC3, FLOT2, PPP2CB, CD68, RPA3, P2RX4, DTX1, HMGA2, PRKCE, GNAS, SERPING1, LATS2, EPN1, WEE1, NR4A3, BCAP31, RNF185, CAT, PTGES, B3GALT1, ST6GALNAC5, CREB1, SLC27A1, HDAC10, RHOA, ABCA2, NT5E, SMG5, PSMD8, ALDH9A1, RFK, IDS, SCARB2, CHKA, PIP4K2A, C5, EHD2, SERPINB9, AP2S1, STX11, DNAJB11, FGFR2, MAPK14, HERC4, LAPTM4A, UBA2, LMO7, SRGAP2, CACNA1C, CD44, ADRA2C, HS3ST3A1, PRKAR2B, SMPD1, ENPP2, GALM, TGFB1, PLA2G7, NOX1, IRF3, PDGFD, RPE, KCNN3, GUSB, ACE2, CKAP4, NDUFA1, CAV1, CD59, TPCN2, GLG1, TP53INP1, ZEB1, LEPR, ULBP2, ALG10, VPS37C, FBXO43, PSMB9, NRCAM, MED12, GGT7, STAT2, AP2A2, SLC24A1, CDC45, S1PR3, FMN2, BRAF, BTG1, UBE2S, PTGS2, RELB, LAMP2, CARD9, SLIT3, COX6B1, NKX6-1, STT3B, CHRM4, PPP2R1A, FMO5, PPP1R12C, NOTCH4, CACNA2D1, OR52N2, ALS2, AMOT, TAF6, HPD, GPSM1, PPP1R15A, LIMK1, TEC, MGAT1, COL9A2, APOL1, NUP210, CACNB3, ACVR1, MAPK8IP1, TRAF1, TCF7, RAMP1, GABRG1, GRIN3B, STAT1, NF1, PAN3, DNAH2, TF, RAC1, STAG2, SOD2, MGRN1, FTL, PKN3, SFTPD, PKN1, PXMP4, KCNQ4, WNT5B, EMD, TRAM1, ATM, FTH1, MAPK11, SEMA4B, CFL1, POLR2L, PRKAR1A, HIP1, CYLD, TNFRSF8, KMT2C, JAK2, EDEM1, MAP4K2, SMAD6, RALB, CORO1A, MTM1, FAAP24, CSF1, THBS3, HTR2C, PCYT1B, CDC16, CADM3, OS9, RNASEL, ATP6V0E2, PAK4, KIT, ATG5, CD1D, MAGI3, LDHC, MACROH2A2, ARPC1B, GGT5, ICA1, MGAT4A, DUSP3, CCNE1, KL, TSG101, H2BC12, FPR2, PDIA6, ARSB, ALG12, TRPM8, EIF4G3, SIPA1, WFS1, ST3GAL2, CYBA, IRAK2, CLDN23, NAPA, RAB5A, ULK1, CEL, GRIK2, PKN2, CREB3L1, SQSTM1, POFUT2, JAK3, ATP6V0C, SGCB, NCAM1, THOC2, PAPSS2, CUBN, SMAD9, CAV2, PTPRJ, NPC1, DOLK, ACACB, TUBB3, HCLS1, BTC, AP1S2, LTBP1, B3GALT6, U2AF2, PAX6, NTN4, FGF2, ASPNAT, IFNAR2, GSTM3, DHDH, CHMP4B, C3AR1, INHBC, FAH, SPN, P2RX6, LIPE, SSH1, KYNU, GGH, TOLLIP, ADAM17, TAOK2, ZFPM2, UGGT1, SHISA5, RHOBTB1, HMOX1, NUMBL, CHST12, DUSP8, TRADD, CLTA, HLA-DQB1, TBXA2R, SNAP23, SEMA6C, EREG, KMT5B, TRAF6, SHC3, PVR, ITGB2, DOCK1, GUCY1A2, POMP, ITGA3, ZEB2, TFG, TEAD2, SP100, KCNMA1, ADA, FGF1, PTK2, ATP6V1E1, SNCA, BAX, HSPA5, ABCB1, CPT1C, MBTPS1, TK1, NAGA, CACNA1B, CCL26, PIK3CA, DEGS1, FUCA1, TAF1, TRPM2, PTPRM, DAAM2, HLA-G, NLRP1, ERCC1, PPARA, ATF2, MC1R, TRAF2, MAPK8IP2, APOA4, GALNS, SNRNP27, STK36, AKT1S1, SLC12A5, CD8A, CASP8, PLPP1, PROC, COL13A1, AMDHD1, PPP1R3B, GPD2, ITGB1, ORAI3, ITGA11, PORCN, RAG1, DIAPH2, UBQLN1, TUBB2B, SCN5A, LUM, GRK3, LPAR4, GNB5, NSD2, COMP, C1R, ST6GALNAC4, PLAUR, VIM, AK5, PDE7B, EPAS1, SENP2, MAF, DNAI1, SSR4, EPHB1, VAMP3, MMP9, GAMT, TNFRSF11B, CXCL8, STAG3, RAB11FIP5, PDIA4, CCL5, MGAT5, SUMO3, ATP6V0D2, ERCC2, MMP2, FANCB, FAXDC2, PMAIP1, TNF, SMURF2, P4HA1, HDAC1, SMURF1, NR5A2, GABBR2, PAK3, ARHGEF7, CD274, CLN5, GNAZ, CACNA2D4, IMPA1, COX6B2, PDCD1LG2, GTF2F2, COL18A1, CREM, F8, CSGALNACT1, DHDDS, TNFRSF12A, PTAFR, AGRN, EDA, SEMA4C, ITGA2B, AP3M1, ARPC5, TAOK1, CAPN2, SNAP25, FAR1, MYD88, TAF1L, COL17A1, SNAP29, DNAJB2, EDC4, HRH1, RYR1, UBE2Z, EIF2AK3, SEMA4F, RAB9B, FERMT3, ST3GAL6, AGAP2, GAD1, B3GNT7, SESN3, ALDH1A3, IQGAP3, PKIA, CD47, PECR, RPS6KA3, BMPR2, NUDT7, SCN1B, PIP4K2B, HYI, ATP6AP1, XPO1, BCL2L13, ATP6V0A4, STX1B, TCF7L1, GCNT1, NRG4, RAB22A, MAPK3, ACER3, DLL3, COL11A1, DUOXA2, GLI2, GALNT18, AGT, MT1E, MAN1A1, CLCF1, APIP, CREB3L2, FOLR1, SPRED3, GALE, GPX8, CSTF2, RAB1A, GCNT4, NAGK, ABCA1, FUT1, TWIST2, ATP2B4, CBL, ABCB4, SH3KBP1, LEF1, GNPTAB, WASF2, TOB2, TMSB4X, BIRC6, ERO1B, AMPD3, COL5A3, BTD, CYB5R3, HEXA, MSN, ADCY6, EML4, OTUD5, AP4B1, MRC2, ITGA7, C1S, CHMP2A, F3, PTCH1, CTSO, NLRP3, FLNC, SGSH, ACTC1, TNC, TBC1D1, LPAR1, ACSL4, EOGT, ACVR1C, ELK1, ACAA2, TEAD1, MINPP1, FZD9, COL5A1, VCL, CANX, DUSP2, TUBA1A, PI4KA, IL2RB, LAP3, TUSC3, RRAS, NOD1, DHX58, TALDO1, HTR1D, RCAN2, PSEN2, PBX1, PLCL1, RASGRF1, ARNT2, COL4A6, AGPAT4, SCP2, DCN, CACNA2D3, MGLL, MRAS, NUP62, NCSTN, LAMP1, TRPC1, DAB2, THY1, LHB, JAM2, MYLK4, PPP1R12A, PLCB4, HDAC8, PLXNB3, ACTN2, ETNK1, RORA, TAF15, MGST2, ENO2, LIFR, HPRT1, HMGCL, GNS, GPAT4, UBA7, MOB1B, EBP, GLA, OPRL1, KCNE3, BMP8B, KCNMB4, NGFR, TYRP1, SGO1, CARD8, HGSNAT, NLK, RENBP, FYN, CTSS, CSF2, HSP90B1, ATG7, C1GALT1, TRIM37, PPM1B, VCAN, H6PD, COL27A1, AP2A1, STRADB, DTX2, ETNK2, FADS1, SGCG, CLTCL1, ABAT, NFATC2, NRXN2, CA2, BIRC2, TNFAIP3, POLD1, IRAK4, PLOD2, LRRK2, STAT6, MARCKSL1, TH, IL15, ABCA7, GRK5, GABRA2, ITGA4, NECTIN3, COL15A1, B4GALT1, NFKBIZ, NFKBIB, SARDH, DNM1, NMNAT2, CDK6, ETV7, FGD1, PDE4A, SLC38A5, NEFM, NFKB2, NPBWR1, RASA3, GABRA3, LCAT, VAV2, BMI1, UBE2Q2, MGAT5B, HLA-A, GANAB, PLXNC1, PAK2, STX4, EPHA4, PDIA3, SELL, P4HB, GNG11, PIP4K2C, DCK, OGT, CDC42, ACAP2, HHIP, NFKBIE, HSF1, COL6A1, KDELR3, PRKACB, PIGT, CNTNAP1, PHPT1, RPP25, UGP2, NLGN2, TXK, IL7, PFKFB4, DPP4, B4GALNT1, STEAP2, RPN2, ST3GAL1, IKBKG, IL1R1, C1GALT1C1, MSX2, EDA2R, ERLEC1, CTSW, DGKG, B4GALT7, CHRNA10, TUBA3C, CYB5R2, BLVRB, RECK, RRAGD, LAMA3, GLCE, PREX1, PTGFR, GPR156, ALDH18A1, ECH1, CSNK1G1, HS3ST3B1, PLA2G4C, COL9A3, MEF2A, PSMB10, MSR1, CTSA, DGAT2, LAMA4, PYCARD, FANCF, FGF5, GNG4, ADPGK, IFNGR1, STIM1, AKT2, TAF10, KDELR1, PLOD1, EXT2, POP4, ORAI2, GSN, NGF, PLXNB2, GCNT2, COL5A2, FPR1, SCN1A, WASF3, GXYLT2, DDO, CCNE2, LAMB3, VASP, STX12, RRAGB, PATL1, ACTG2, CD63, CPT1B, SPIRE2, CRKL, IL11, SMOX, CDC14B, FYB1, PLCB1, ATG4A, APH1B, IL6, B3GALT4, TNFRSF14, DNAJC5, XRCC1, PLA2G15, PGAM2, CMAS, CREB5, ST6GAL1, APP, MED14, MGAT4B, SLC17A5, MOB1A, GRIN2D, IL18R1, SPHK2, OGDHL, CLDN3, BIRC7, STXBP1, INPP5J, FOXO6, LYN, GUCY2C, CHST14, MAPK8IP3, ARHGEF1, CERS5, PDE2A, NCBP1, GNAI2, WNT6, DLG2, ITCH, SHANK2, PRKAA1, PPP3CB, THBS2, COL6A3, FZD2, IDUA, UGCG
Column: 41598_2017_19010_MOESM10_ESM.xlsx-LN1_x_LN2-Unnamed_9
Caption: assigning the molecular or biochemical pathways related to them (Table 1 and Supplementary Table **6**)  Supplementary table 6A

Genes (399): IDI2, IRF1, DIO1, PLRG1, TNFRSF18, SF3A1, UBE3A, MRPL1, ANAPC2, EIF3I, TAF2, BRAP, XRN2, RAB8A, PNMT, SF3B2, SETD7, LDLR, POLR3C, HEATR1, YES1, UBC, PPP3CA, EIF3A, HK1, SART1, ZMPSTE24, PTGIS, XRCC5, ELAVL1, PWP2, DSE, BMS1, ALG1, PIGW, PLXNA2, CD70, RFC2, MOCS3, AGL, NUP153, EXOC3, GLYCTK, THOC1, SLC4A2, SRRM1, PTDSS1, GPX3, EGFR, STAG1, POLA1, HSD17B12, UAP1L1, NT5C3A, FEN1, ACAT2, NCK2, DNM3, TFAM, DLD, NUP214, SBDS, ALCAM, ARHGDIA, GAPDH, TRAF1, PSMD12, SMPD4, PRICKLE2, PKM, TRPV6, MAPK1, NUP155, DAG1, BMAL1, SP1, PTPN1, CAB39, NCOA4, PARP1, MDM2, CYP1B1, ANAPC1, PIP5K1A, GLI3, PSME3, LSS, DHX38, HSP90AA1, POLR2A, TPMT, APPL1, ALPI, MCM4, SRSF3, EIF3B, SEPHS2, DPYD, DARS1, POLR1A, HNRNPK, MCM3, NBN, CPSF7, SLC18A2, ME1, MFSD8, SOCS6, PABPC4, SLCO1B3, BAG4, WWC1, UBE4A, ATP6V0D1, STAT3, DKC1, DDX6, MPHOSPH10, COX11, DHCR24, STIM2, PRPF6, NOL6, SUOX, IPPK, HMGB1, SEC61A1, AQP3, GSPT1, RPS11, WDR43, ATP6V1A, MRPL20, POLR3H, NDUFS1, MED1, CHD4, TJP2, SF3A3, PSMB2, PER2, RPL27A, SEPHS1, SLC9A1, POLE3, AGAP1, DDX42, GSR, KPNA1, PDHX, NFATC3, AZI2, NUP54, CDC5L, ALYREF, UBOX5, FDFT1, SPTAN1, TCERG1, NUP50, CNOT2, CHST3, CACYBP, DIAPH1, EFNA5, SF3B3, INPP5A, RPTOR, IDE, CREBBP, NUDT21, MCM2, GNAI3, ENAH, VDAC2, EIF5B, CUL3, DDB1, PRICKLE1, EFTUD2, AP3D1, UPF3A, CCDC6, WBP11, POLR2B, PPP2R1B, HTT, SETD1A, PFKFB2, SLC2A1, ACOX1, EIF2B1, CHRNA5, PTS, CDK14, LRP6, CGN, ZFYVE16, PYCR3, DNMT1, TIRAP, GSK3B, CASC3, PLAA, SETD2, GTF2F1, WDR33, PLK4, GPI, DDX46, GOLPH3, NDC1, SKIC2, POLE, PHLPP1, RFC5, CYBB, OR2W3, EIF4G1, NFKB1, ORC5, INPP5D, MEF2C, NR3C1, CHEK1, LPAR5, BPNT1, DTX4, CNOT1, NRG2, SEH1L, PEX13, CMPK2, IDH1, CYP51A1, PPP1CC, DLAT, MAP3K1, PCNA, GALNT10, PPP1CA, TRA2A, PTPN11, POM121C, WWP2, DDX23, ATF1, GLS, SNRNP200, PHKB, EXOSC6, SRP72, BMPR1A, ARAP3, HK2, FER, EZH2, DPYSL2, SGMS1, AP3B1, HSP90AB1, SIRT1, SLC31A1, POLR2C, SSX1, DNAJA2, PTEN, AGPS, EEA1, RHOBTB2, POLR1F, HSD17B7, HS2ST1, NOP58, TRA2B, RCHY1, GMPPB, ITGB8, MAT2A, SQLE, TENT4B, MYH10, DNM1L, UPF2, TP53I3, EZR, PGD, TELO2, SEPTIN9, DDX20, CDH1, SUV39H2, MCM7, RANBP2, SMG7, CNOT9, HTR7, DDX5, CSTF1, PRCC, INPP5B, ESPL1, USP7, DUSP5, PIK3C2B, MTOR, ERC1, POLR3B, LCLAT1, ABCB10, VPS37B, TBC1D4, SPRED2, DYNC1LI1, PATJ, SLC51A, INPP5K, TGS1, MALT1, UBE4B, TRPV3, NUP205, POM121, GGA2, NQO1, NAT10, CLP1, TARS1, DHCR7, DNM2, PSMD6, UBE2O, CDC25A, TLR6, LILRB4, CLOCK, UNG, SIAH1, EIF3CL, MTR, SMNDC1, PI4KB, ATP6V0A2, CPSF6, PAICS, PIGA, PPP1CB, FANCD2, CTNND1, SLK, SSR1, PYGB, E2F3, SLC12A2, UBE3C, CDC14A, GTF2I, PSMC5, EPB41L2, AMOTL1, FBXW7, KLF3, H3-5, RPP14, AFG2A, SND1, CNOT7, MAP2K3, IDI1, NCOR1, TAF3, SLC30A1, MYBL2, AP4E1, UBE2J1, MLXIP, DHFR, TUBA4A, CS, ADI1, HNRNPM, DUSP4, TIGAR, TAF5L, DHX15, ORC1, TOMM40, RFC1, DHX36, DHX8, HNRNPA1L2, PRDM4, NUDT19, PRKAR2A, ABCC4, ALPG, IL17RB, CD2AP, ROBO1
Column: 41598_2017_19010_MOESM10_ESM.xlsx-LN1_x_LN2-Unnamed_11
Caption: assigning the molecular or biochemical pathways related to them (Table 1 and Supplementary Table **6**)  Supplementary table 6A

Genes (71): EPOR, FABP6, APOB, HSPA1L, SULT1A1, RILP, CLK1, CCL20, ADRB1, H2BC26, CA3, ITGAX, ICAM2, NMNAT3, CD74, CAMK2A, TNFRSF6B, EIF4A2, IL21R, MNX1, H2BC17, DMD, HOMER2, HLA-DMA, FRAT1, ABHD14A-ACY1, FOSB, C2, CRYAB, GABBR1, ANK2, H2AC25, HS6ST3, H2AC17, IL22RA1, HLA-DRB1, SHANK1, RPL39, RPL3L, AP3B2, MME, GAR1, HSD17B2, VNN1, KCNJ10, RGS9, NOS3, NR1H4, RGS14, TNFRSF25, CYP24A1, FGF18, LDHD, NME4, OR56B4, RGS3, GABRR2, CACNA1I, H2AC6, EGF, ALDH4A1, THBS4, HLA-DRA, UBE2L6, CERS3, BCL2A1, GP5, LBP, ELOVL3, VNN2, SKAP1
Column: 41598_2017_19010_MOESM10_ESM.xlsx-LN1_x_LN2-Unnamed_13
Caption: assigning the molecular or biochemical pathways related to them (Table 1 and Supplementary Table **6**)  Supplementary table 6A

Genes (148): SHMT1, PER1, CDS1, MRPS2, ECHDC1, RAPGEF6, DCTN4, BMP2, ASPSCR1, UST, WARS2, EPN3, IMP3, CAD, FARS2, RPL6, MAGI1, CDH4, FECH, DSP, SDR16C5, TAF8, MRPS18C, EEF1A1, NF2, CXADR, VEGFA, LPIN1, DOT1L, MARS2, SGMS2, RPS27A, SERPINB5, PABPC4L, KPNA2, CDC40, TNFSF9, SLIT2, ADRA1B, BCR, KEAP1, NR1D1, MYH14, UTP4, B3GNT5, SCNN1A, NUCLEOLIN, ACLY, MSH3, ALPP, EIF3J, MVK, HSPA9, CAB39L, UTP15, AP1S3, SLC38A1, DSC2, ABLIM1, TNFRSF10A, MSI2, NUDT9, FOXO3, PCYT2, THOC3, VDR, RIOK1, CEBPA, FGD3, GEMIN4, SUCLA2, SLC19A1, AMD1, CHERP, PABPC3, POP1, SLC1A3, HMGCR, PGAM5, CCNG1, HSPA4, FASN, PALB2, GPS2, CNTF, GAR1, ADCY9, ALDH5A1, UNC5B, AK4, WDR36, RAB11FIP1, BAG1, TDG, PIK3R3, MTREX, BAK1, UBE2G1, RDH10, DUSP10, ZMAT3, MBOAT1, CMBL, HS6ST1, CLTB, BCAT1, SPHK1, PRPF8, SRSF7, REXO1, E2F2, CALB1, GEMIN5, ABCA12, RAN, SESN1, EIF4B, CACNG4, SAR1B, OCLN, ANGPTL4, ELAC2, ETF1, ACSL1, HIBCH, SPP1, IMPA2, RSAD2, SPRY4, ARRB1, BAIAP2, BCL2L11, PHAX, NOP56, MARCO, PSD4, RAB11FIP4, REV3L, RARS1, ATIC, HARS1, MCOLN1, STRAP, NOB1, SMN2, PKP2, SFRP1, AP1B1
Column: 41598_2017_19010_MOESM10_ESM.xlsx-LN1_x_LN2-Unnamed_15
Caption: assigning the molecular or biochemical pathways related to them (Table 1 and Supplementary Table **6**)  Supplementary table 6A

Genes (57): PIGZ, IFITM1, CR2, IL13RA2, WNT3A, SERPINE1, SIGLEC1, SNCAIP, MAGI2, P2RY1, ENPP1, CXCL11, SOCS1, BEX3, IL24, ASGR1, FGF13, DLG4, ISG15, ACP5, CTSB, COL3A1, CACNA1S, PLTP, CYP11A1, RIMS2, IL1B, CAMK1, CXCL3, HLA-B, IL1A, CYP2S1, MAP3K12, IL4I1, PON3, TYMP, FES, ALOX5, LAMP3, TRPM4, CSF3, CD40, KCNJ12, PLAU, SMO, PPP2R2C, OSCAR, CTSF, DLL1, MMP7, APBB1, HNF4G, APOE, CD72, RAMP2, IGFBP3, NPR2
Column: 41598_2017_19010_MOESM10_ESM.xlsx-LN1_x_LN2-Unnamed_17
Caption: assigning the molecular or biochemical pathways related to them (Table 1 and Supplementary Table **6**)  Supplementary table 6A

Genes (45): DNAL4, PARVB, ENTPD3, ACAP1, SLC27A5, RGS2, HAGHL, NPAS2, RAB3A, IL12A, FRAT2, SAT1, SCD5, ACSS3, BTG2, ANGPT4, PPP1R1B, PDE4B, HSD17B8, PABPC1L, HSPG2, TERT, DMBT1, CA9, IL20, WNT10B, KYAT1, ID3, WNT2B, COLEC11, CXCL10, BBC3, MGAM, ASIC1, ASNS, ACTN2, SEMA4G, TPK1, IL12RB2, CXCL9, SOX2, SEC31B, GAA, ABCG1, CRYL1
Column: 41598_2017_19010_MOESM10_ESM.xlsx-LN1_x_LN2-Unnamed_19
Caption: assigning the molecular or biochemical pathways related to them (Table 1 and Supplementary Table **6**)  Supplementary table 6A

Paper: PMC5792437 (part 2 of 66)
